Paper: PMC7887016
Source: Rummagene, which extracts columns of genes from supplementary tables. Genes are given as human symbols even where the study used another organism, and not in the table's order.

Column: v1.xml-Table_1-Surface_markers
Genes (19): CD38 CD274 PDCD1LG2 CD14 CD44 CD27 LY75 IL7R CD28 CCR7 CTLA4 CD86 CD80 CD70 CD40LG PDCD1 CD40 CD68 CD69
